Gene lists read by software from the paper's tables and supplementary files (Rummagene). Names were converted to human gene symbols, whatever the organism studied; row order is not kept.

Genes (6): GATA3, IL10, IL13, IL4, IL5, TBX21
Column: DataSheet_1.docx-0-Genes
Caption: of T-bet, GATA3, FoxP3, RORγT, IL-4, IL-5, IL-10, IL-13, IFN-γ, and TGF-β (Tgfb1) ( **Table S1**)  Click here for additional data file

Paper: PMC10205017
